Paper: PMC6305302
Gene lists read by software from the paper's tables and supplementary files (Rummagene). Names were converted to human gene symbols, whatever the organism studied; row order is not kept.

Column: fimmu-09-02972.nxml--Gene_name
Caption: Based on the common immune genes of the two aforementioned time points, we selected **2**  The 20 up- and down- regulated immune genesCATH-1LectinHPAPOA2MMP13MRCHSP90αIL8MUC-5ACCTLAPOA1CFHC1qHSP90βCLEC4EMUC-2MUC-5BRAMUC-17
Genes (11): MUC5B, MUC17, APOA2, CFH, HP, MMP13, CD200, CLEC4E, APOA1, MUC2, CXCL8
